Paper: PMC9297641 (part 56 of 92)
Source: Rummagene, which extracts columns of genes from supplementary tables. Genes are given as human symbols even where the study used another organism, and not in the table's order.

Column: 12920_2022_1306_MOESM3_ESM.xlsx-GO_gene_sets_used_in_the_GSEA-Unnamed_141
Caption: Additional file 3. GO and KEGG gene sets used in the GSEA
Genes (943): TCF4, MMP28, BGLAP, STK11, PTN, HLA-B, POLR2I, RARB, SURF1, DYSF, CD28, MAPK1, GTF2H5, MPV17, COLEC11, HTR2C, EEF2K, SERPING1, B3GALT6, TRIM26, FARS2, NCOA1, IPO4, NELL2, SERPINB8, CD4, KLC2, TSSK3, SOD2, RBM20, HCFC1, CHCHD6, IGHMBP2, CPT2, GZMB, RNASET2, LRRTM2, DNM1L, ARHGEF6, HIP1R, BUB1, DCHS1, CCDC3, ALG12, MCF2, LATS1, AZGP1, RPL35A, MRPL12, OVOL2, TXK, GDF5, SLC25A31, NF2, APOA2, CTDP1, VAMP2, UROS, RPS27L, BBS2, EIF2AK3, GATA1, TRPV2, RET, NUP93, CD47, P4HB, HOXA5, GDPD2, TSC1, SYT7, IL12RB1, ACE2, DOCK6, OR2L8, RPS17, NKX3-1, TNXB, HLA-DRB1, SNX27, TNFRSF13B, ANGPT1, FLNA, PSEN2, RAB9B, PRKAG1, ARHGAP1, SMARCE1, MBD3, MAPK8, PRKAR1A, MYD88, GCLM, GFRA2, LARP7, BST2, CTDSPL2, ZFP36L2, YWHAE, PAK2, NTRK2, BUB1B, RABGEF1, PDGFRB, FGD4, ATM, GPI, PCSK5, RELA, B3GNT4, SLC30A1, EBF3, SOCS5, IFT122, C14orf39, GABRD, KCNAB2, RPS14, RIPK2, TPM1, PSMD12, CASQ1, RPS20, NEB, CSAD, DGCR8, ACVR1, ENG, POLB, KRT6A, METTL5, BARX2, PIK3CA, CACNG4, GRIK2, BECN1, ADAM21, CFC1, PLN, ARF1, PIGL, OTOF, RSRC1, DARS2, WDR59, PTRH2, NPR2, MAP2K2, FERRY3, TRIP11, TFAP2A, SLC11A1, MICAL1, DTNBP1, TP53, AP4S1, SSPN, NPPC, LRRC32, HDAC10, SRC, OR2A42, OR2B3, DISP1, RGS4, IL10, PSMB2, TBCE, ODC1, PRKCD, USP18, GPR37, FBXW7, FKBP6, FUS, LGR6, PINK1, KLRD1, CD9, HRH1, SLC25A26, HOXD4, SYTL4, MYH9, KRT18, SLC19A1, IFNG, CLDN1, PRMT2, INSR, PLCG2, GLUL, BRCA2, PPP1R9B, MGAT5, LTBP4, MRPL22, ABHD6, ARL2, EPAS1, EEF1E1, MYO1E, MAP3K7, SLC1A4, PHPT1, SSH2, IDH1, CDC50A, FOXP3, UCP2, GML, NT5E, ABCD1, SNX3, ANXA1, PAM, DNAJB1, KCNJ2, ARL3, DRC4, EDA, SEMA6A, ARMCX3, NOL3, CHD8, CCL19, RAI1, PEPD, ACTN4, FOXE3, SCO2, ELL3, RPL5, MYB, LAPTM5, BCL2, FGF3, PIK3CB, JUP, UBA52, IL6R, GNG4, RPS23, HM13, PLEKHA1, DOLPP1, COG1, KLHL11, PDHA1, CELSR1, RIN2, CNNM2, SDCCAG8, BCL3, GABRG2, NR2F2, PARD6A, OR7G2, ATXN2, RBMX, SLC25A12, ZDHHC13, ERCC6, TRPC6, RAB23, THBS1, NDUFB8, OR1C1, IRF1, TGFB1, SMO, MYO1C, NSDHL, PSMD11, NUP54, IL6, ROCK1, MORC2, CIC, RFC2, MME, CA4, FTSJ1, NTNG2, EIF2AK1, PRKCE, DNAJA1, CACHD1, MRPS16, KRAS, GNPTAB, PTPN6, SAR1B, PEX12, CSDC2, PIK3C2A, IFNA4, STK4, SCARB2, PLXNA1, PSMD1, MYO1A, TRPV6, PCSK4, ACTN2, CLIC4, MEGF10, MYF6, CALR, HP, RHOG, HTR2A, USP37, DISC1, NDUFS4, TTC17, TMEM107, KRT17, NOTCH2, TLR4, VGF, SREBF1, WDR1, PLXNB1, MBD5, IRF6, CTSC, SUMF1, HS6ST1, HLA-DPB1, ARSB, ATP7A, COX15, PIN1, MEFV, TPT1, PDGFB, ANAPC5, HTR1D, FHL1, NXN, LAMA2, CBFB, PTPRK, GATA4, BCKDHB, PLA2G2D, NR2E1, NPHS2, MYH6, KCNA3, NSD1, ADA, PLP1, ACD, SLC39A10, NRXN2, GUCA1B, PRKAG2, IREB2, PNKD, PABPC1, PSMC4, OCRL, TF, OR5AN1, RIMS3, PIK3R4, DNMT3A, ALMS1, PCYT1A, GDI1, KCNN4, PDP2, CD6, GABPA, PSEN1, TFRC, DLL1, ACP5, PIK3R1, PPP3CA, ATG9B, RPS28, RAD23B, CHID1, USP2, PSMB1, PLAGL1, MTMR14, PMM2, DVL1, AXL, TBK1, PCDH12, TNFRSF1B, CRKL, KCNQ3, NOL6, WDR73, LACRT, NDST1, RBM10, PTX3, CHD7, ABHD10, CASP2, SLC12A4, RPL26, PIGN, PAK3, CLDN15, MRPS28, JAK3, SCARB1, AP3B1, INVS, ADIPOR1, MVK, LYN, HYOU1, FASTKD3, IL12RB2, NUMB, SS18L1, SET, IRF2BP2, PFKM, ZBTB20, FZD6, DMD, ELN, NSUN3, PAG1, ILDR1, AIRE, EPN1, RFC4, ENTPD4, PHGDH, UBE3A, RPL13, CEP57, SPP1, STAT5B, MEIS1, PPARD, CD81, F11R, SRY, ACTR5, ALG11, MYF5, KCNK15, MRPS24, RPS6KA3, HPN, HSF1, MRPL20, PPP3R1, COPG2, SVIL, ALG2, ZDHHC3, TGDS, FH, NUP133, CACNG8, VAV1, SULT1A4, CCL5, PRKRA, SEMA5A, ARHGAP10, AAAS, GP9, DBNL, ICA1, PSMF1, YWHAB, GNAO1, TBC1D23, YEATS4, FANCG, VANGL2, HYAL3, PHF21A, OGT, NOX4, SOX8, ATP6V0A1, NOS3, RAB20, NUDT1, COL9A3, CHEK2, ZDHHC9, PIGA, SMG7, HTRA2, LGALS3, STRN3, HRAS, PTPRA, TSPAN33, GDPD3, COQ5, ARFGAP1, ANK1, LRP5, CASK, GRHL1, ARRB1, EHMT1, PNPLA8, SGPP1, GRM4, SKI, WT1, ESR1, RNF25, STYK1, ACSS1, KIT, CCM2, MRPS14, KIDINS220, NLRP3, CDYL, LRP6, EMG1, CLN6, PF4V1, FANCC, MYH3, CCL21, CTBP1, JAM3, PARS2, WDR35, FFAR1, PGM1, TXNRD2, KCNJ10, BCL11B, ARID2, GLO1, PMP22, SOS2, GLRX5, ALG9, PEBP1, HLA-A, SULT2B1, THOC5, RFWD3, MMP1, AQP9, ENTPD5, CD164, PRTN3, RPA2, KLHL20, SKIL, GPAM, APH1A, ALX3, CALM3, UFC1, IFT172, BUB3, XPC, RPL10, HSP90B1, PRKAR1B, PPARA, TCF7L2, INHBB, PDE6H, RARG, PORCN, IVL, FREM2, BMP6, WNK1, ROCK2, HESX1, CLPX, SLC33A1, NPTN, PKN1, LIME1, PIK3CD, EXT2, TM2D3, WNT11, UBE2D3, PAFAH1B1, TBL1XR1, FBXW11, HYAL2, AP1B1, TGFB3, MAP4, EIF2AK4, TBP, TRPC5, IAPP, PHYH, CD40, SMAD4, NOS1, TSPAN7, ADIPOR2, CNTN2, ETHE1, CASP8, GPR65, ACTN1, SCARF1, MEN1, HOXB4, MMP9, CCNB1, TNNT2, TIMELESS, ANTXR1, ARRB2, DUSP6, FANCD2, ACADVL, RPS27, ANPEP, SIL1, SFTPD, PTPN9, BCL6, TNFRSF10B, RUNX2, NSUN2, SLC9A1, UBE2S, BLM, CAV3, RPS3, BAK1, VAMP4, RHOBTB2, SUPT6H, PAK1, LMNA, MRPL9, KDR, RAD21, TRAF6, CCDC22, SYK, PRKCA, CFH, BMP7, STAG1, MTRR, USP8, KPTN, TMED5, PGM3, CD2AP, RPS6KB2, GBA1, PGK1, CDKN1B, CENPE, PTEN, TBC1D2, TRPV3, RIC8A, SMARCB1, CD79A, ITGB4, YY1, PLK1, RHBDD1, SOD1, TTC8, PSMD3, GHRL, NFE2L2, HIBCH, SLC5A2, CNKSR2, ODAD4, UBN1, GSTZ1, PIGC, CRB1, SLC4A11, CCND1, POMGNT1, PPP2R1A, AHI1, HLA-DRB3, CLOCK, AP1M1, PLXND1, CLEC2D, ARHGAP5, PLD2, USP7, IL1RN, PML, ACTG2, TNPO3, BRIP1, TYROBP, PYCR2, SLC18A1, FLII, UBE2T, PFKP, QPCT, MUS81, IFNA10, USP10, MED12, FBXL17, UTP15, SMURF2, ATP6AP1, TEP1, MAP2K1, ERLIN2, VEGFA, MAD2L2, PICK1, PTTG1IP, TGFB1I1, APC, LGALS9, CPAP, LPL, RAD17, RAB8A, PCYOX1, LETM1, CD74, RAB27A, PLA2G7, NDEL1, CDKN2B, CORO1C, DONSON, ATP6AP2, LRP1, WNT10B, SPATA7, ATR, ACTB, CLCN7, WDFY3, FURIN, SLC45A3, LONP2, GMNN, ZFR, BCOR, BCL9, UBE2L3, KIF1B, U2AF1, RHOC, ERCC2, HSPA1A, MRPS18B, NR1D2, HMGN1, FYTTD1, MMAB, DDI1, RASGRF1, SLC25A24, HADHA, MMP14, RAC1, ITGAE, S100A13, PRPS1, DNAJB6, KDELR2, CD14, SUOX, COL6A2, TARBP1, PCCB, ELAC1, WNT2, COG8, ADIPOQ, ELOVL5, GRK6, HLA-F, CCNE2, DHX37, ACTA2, MADD, RPA4, PGM2, TAF9, AVP, AQP2, ARRDC5, TRPV4, CD1D, EP300, HSD17B4, DYRK3, AS3MT, B4GALT6, IL33, UGCG, DYRK1A, GPC4, TMCO1, FOXRED1, LMBR1L, NF1, SLC7A5, CSDE1, EFHC1, ALDH3A2, RHOA, AURKB, STIM2, CAPG, ARID1B, TAF6, HIPK2, PINX1, SIGLEC10, MYOCD, TSEN2, MDK, CD96, ZNF41, FRMD4A, ABR, TMEM63B, IL1B, KCNJ13, TRMU, MX1, PLA2G6, CUL1, POLH, PIGS, NR1D1, INPPL1, ERF, EVC2, EHD3, ALOX5, DERL1, TNFSF4, FGF9, LIMS1, MBP, ALS2, TNF, MAPRE2, STK36, GSK3B, BMP2, LEP, NOTCH1, PTPN2, RUNX1, PCSK6, STXBP1, RERE, GSK3A, THBS4, DMXL2, BAD, TRIM68, TNFAIP1, BRAF, MSH4, SLC16A2, HSPD1, HOXD11, SRPK1, CUL3, RARA, GNAS, IFT80, GCDH, PSMB6, LGALS3BP, MECP2, SLC34A3, IL23A, GLA, PKD2L1, ABCA4, PPP1R10, RPS15A, ABHD1, USP9X, MDH1, LIF, MRPL44, BAX, AQP1, INPP5D, ATF4, HCLS1, SFTPB, RPL7A, CA2, KPNA5, GMCL1, NR3C1, SQSTM1, GPC1, PNPLA2, PRR5, TNIP2, MTR, SHH, TTC12, TPM2, ATP6V1A, CSPP1, PSAP, IDH3B, BAG3, ACO1, S100A8, GOPC, CHMP2A, IDH3G, RSPRY1, PTPRN, RREB1

Column: 12920_2022_1306_MOESM3_ESM.xlsx-GO_gene_sets_used_in_the_GSEA-Unnamed_142
Caption: Additional file 3. GO and KEGG gene sets used in the GSEA
Genes (946): CLDN18, TP53, PROK2, PHGDH, KIF11, BRCA2, FOXF1, ROCK2, RAC2, COBL, FGFRL1, RPH3AL, PAK1, SLC19A1, CDH23, ORMDL1, BAZ1B, SIAH1, BRD2, NUMB, DHX29, CDK8, DPF3, SET, SLC10A7, MAPK8IP1, GLI3, FZD9, NTRK1, RPS28, ZC3H12A, STAMBP, NDUFS2, LTBP3, RHOB, CCL23, HFE, SEMA5A, ARL6IP4, CD3E, PFKM, PSEN1, RPUSD4, HSPG2, ALOX5AP, SLC22A6, IQGAP1, SOD1, COQ5, IL6R, B4GALT5, RPS6KB1, WAC, KCNA6, ACAA1, ICA1, MEF2C, SLC25A26, PEX14, HTRA2, IL15, TEX2, ERCC8, STT3B, KY, SIM1, MAP3K7, MTNR1B, BICD2, BMPR2, JMJD4, COG7, SLPI, EIF4ENIF1, TIAM1, RHAG, CD40LG, MSX2, SNAP25, STX16, FBXW7, GRK1, PRKCD, ZBTB16, PSMC5, TRAF2, PLEKHA2, MTAP, NT5DC3, SERPINH1, HDAC4, MAPT, LAG3, GMNN, TAT, SCT, UCN, COX7B, RGN, PACS1, RNF8, INHBB, PLXNA2, POLB, TCF7L2, EFHC1, CPT2, USP30, RSRC1, NUP214, BCL9L, EXOSC5, PLN, MYF6, NCK2, MTX2, MRPL1, ACOX1, MED25, NEB, PTPRE, BMF, RCN1, MINPP1, EEF1A2, EDF1, TMED7, GBA1, SOD2, GRN, SMAD7, STAT3, REN, MRPL42, GUCY2F, IFT172, VEGFB, PRNP, ADAM15, SOCS3, C14orf39, GALNT2, STAG1, TRIM32, TPMT, ATP6V0A2, DENND1A, NPM1, CASP5, TGFBR2, CNTNAP1, BCAR3, CD247, DIP2B, YWHAE, POMT2, FAT4, TBC1D13, MDK, HPGD, AEBP1, AP3M1, NEXN, ENPP7, GSN, SPIRE1, LBP, ANAPC7, AMY1A, CNOT2, HOXD13, FGF20, IFNA13, OR4F3, IL6ST, BBS1, ARID1B, PDGFA, NCF1, ATM, INVS, RUNX2, BMP7, KRAS, RNF34, SLC5A3, MAP2K2, DNM1L, SQSTM1, RYR1, KIR2DL4, RFC1, SLC5A6, GDF5, TESC, TRPV1, PTPRN2, TRIM34, BLOC1S3, RNF113A, CCL19, ERCC6, ABCA1, DHTKD1, PDGFRA, RPS24, MDFIC, TRAF1, ERCC5, UBE2N, ASAH1, PTPN6, TBK1, TJP2, CD84, GRB10, JAK2, CIITA, NFE2L2, BIN3, TLR2, MEGF10, PIK3R3, MTMR10, HLA-E, ITPA, SRP54, OR2T35, TRPV4, EPHB4, GDF3, ZDHHC12, EHD2, OSTM1, THG1L, IFIT2, BMPR1A, PKN2, STEEP1, SMAD4, HCCS, SYMPK, CHMP4A, THRA, MFN1, USH2A, DOCK8, HPRT1, MINK1, PRPS1, FSD1, ZC3H14, TUBG2, HP1BP3, CHPF, PHIP, ERLIN2, MYH6, GLUD2, PARD6A, GPR161, RPS10, ACD, WNT10A, APEH, PTPRC, DNM2, FBXO38, CD44, B3GALNT2, DHH, RPS29, BTG1, MYH4, TGFB1, USP9X, WFDC8, NUP133, PKN1, TFCP2L1, HOXD9, PINX1, G3BP2, TNFAIP1, OR2AK2, CD86, KRT1, CDC23, SEMA5B, ARHGAP4, SUMO1, NOS3, MTDH, TTC8, TWIST2, MAN2B1, SHC1, SRGAP1, NADK, NF1, PDGFRB, GNA11, SH2D1A, APP, EXOSC4, ATP2B1, VPS11, SLC6A20, VAC14, SLC1A2, PPP1R9B, KLRC4, GCDH, SMARCA4, LMNA, SHROOM4, SLC25A24, ERRFI1, MAGEL2, COPZ2, PAFAH2, APEX1, RB1, PDHX, POLR1B, PIK3R1, SDCCAG8, RIT1, HSPA1B, DDX21, LIPC, AP3B2, TREX1, SAMD9L, LRRC32, SMARCC1, CYP26C1, RIN3, KIT, SIGIRR, OSGEP, UCP3, LMOD3, NFKBIL1, EBF3, HACE1, NUAK2, MRPS18B, DKC1, KIF1B, CLCN7, SYNJ2BP, CTBP1, SH3PXD2B, KCND1, SLC9A1, ITGAL, BCL10, KCNK1, LRRC59, IREB2, PRKCQ, ATP7A, COL24A1, PLXNB2, CTLA4, ANK3, MEFV, AZU1, NDUFB11, ERCC4, IBSP, RPL5, DHDDS, B4GALT7, LAMP2, OTOF, CD96, PTPN22, P2RY8, ITGAV, STAT1, SP1, BRIP1, JUN, RFXANK, TBC1D10A, RRAS, FANCF, IGLL1, KLHL12, PSAP, NLRP3, HIF1A, OR4D10, RNF6, MTMR9, FKBP14, ANXA2, ABCG1, GALT, TUBB, SATB2, TNFRSF10A, ITPR1, SNX10, ERF, NRAS, TRMT5, HAAO, SLC18A2, IRS2, RAB27B, SLC8A1, ELN, BMP2, SLC9A7, CAV1, KIF15, RFC2, UPF3B, ANKRD27, ITK, HLA-B, TRAF3, SPHK2, SPAST, C1R, FBXO7, PEX16, ICOS, TBX3, ACTL6A, RYR2, ADAM9, SDAD1, CAT, POP1, AIFM1, PDE4B, FLCN, IL20RA, PRKCG, EDA, CPAP, VGF, CIC, HMGA2, SLC22A1, TK2, AGTR2, SOCS6, TRIM39, GTF2E2, PLEKHA1, RAD21, HMGB1, STMN1, TAF1, STX18, SLC35A2, PUS3, DPAGT1, MCOLN1, OR1A2, NSUN2, RTN4, CUZD1, COG8, PEX5L, PSMD12, PTCD2, ACTG1, RET, UBE3B, TSC2, HSPA1L, BANF1, VCAM1, PPM1F, SMAD1, ALG13, HPN, XRCC4, PCM1, ABCB1, HSD17B4, MED12, WT1, TGFBRAP1, ADA, SYTL3, GPX1, ZSWIM6, SDCBP2, REST, CHD7, SLC2A1, CHMP4C, FOXP3, QRSL1, TNFSF4, VAV1, PLSCR1, AP4E1, MYO18A, BRI3, GRK4, MACF1, NODAL, DNAJB13, PPP1CB, TCIRG1, TRIP13, CACNB3, CCR2, CAPG, NDE1, SPN, TARDBP, ATP2A2, GATA4, PRRT1, COL7A1, IFT80, CHMP2A, OXSR1, VILL, PSMB7, TLR3, GRIN2A, CPAMD8, MYO5A, ABCD1, SLC38A2, GCNT1, RP9, PTPRM, AGPAT2, TBC1D17, HTR2C, PINK1, MTM1, HDAC6, SOX10, UGP2, PTEN, GPS1, FURIN, SDHB, EXOSC9, ETFDH, CLCN4, CD22, ITCH, CEACAM1, ZMYND10, RPL15, PIK3C2A, COG1, LAMP1, DNAJC6, PIK3R2, WNT3, DHX16, CXCL9, CPT1C, ISCA1, DPM2, IRF2BP2, NLGN2, SKIL, IFNG, LAPTM5, SURF1, PNPT1, LPL, NSDHL, SENP2, SLC4A11, AP1S1, GTF2H5, HCN3, PCK2, SLC35D3, PIK3CA, PSMD6, RELN, IRF1, ZMPSTE24, FLII, AMMECR1, STRN3, LYST, AVEN, RNF4, PDE9A, TGFBR1, TYROBP, H6PD, PICK1, INHBC, ITM2C, HIRA, ALDH18A1, MYH7, RAB33B, PSMD2, PIGO, WDR19, CSNK1G1, ZCWPW1, F7, SHOX2, MID2, SCGB3A1, TIPARP, HK1, CHRNA9, TERT, BCL2, PGM3, FLNA, CD1D, AUTS2, PTPN11, AQP3, RABGGTA, ATP6V1E1, TRIP4, DGAT1, JPH4, INS, MPZ, LRP1, C1QBP, CA4, DSP, RACGAP1, CDT1, PLCG2, HLA-G, PRKAG2, LAMA3, GTF2IRD1, CCL21, CAMK2N1, BCAT1, MRPS15, ARHGDIA, PRKAR1A, BNC1, RSPRY1, POLDIP3, HLA-DPA1, LGALS4, APOA1, NDUFB8, TSFM, SNCA, TSEN54, RBM10, LAT, CDC42, PIK3CG, DNAI1, MEIS2, PRTN3, SUOX, POLR2J, CBR4, GUCA2A, CLDN1, MTRR, TAF4, GLI1, RPS16, GOLGA4, AURKA, DCHS1, PPARD, COMT, NONO, SEMA6B, FBXW11, SEH1L, PIGL, RPL10, JAG1, TRH, DTL, IER3, TAF7, DVL1, DACT1, PPP1R3B, BCL6, NF2, ASXL2, CAV3, REXO2, PAFAH1B1, BRMS1, TRAPPC2, NOG, PPP1R9A, KCNAB2, MUC1, RBM8A, ENOSF1, SPATA2, LIMK1, CD200, ANAPC2, RPL26, PARN, ATG3, TF, DISC1, PLA2G6, CBL, ARID5B, ISL1, KCNJ2, EFEMP2, RALA, IKBKE, SERPINB9, PIP5K1A, IFT57, PHF21A, CHD9, ANGPTL6, PSMD4, RTN2, AVPR1A, RPS3, DHX38, HIP1R, DUSP6, CD81, PYCARD, COLEC11, CFI, TIMM8A, IFT122, HGS, PRX, DNAJC3, LCP1, GDNF, LTBP4, GFRA3, TNIK, CCDC57, MYOD1, TBX19, DOCK7, KCNJ5, SOX4, TUBA1A, IL1R1, SLC25A12, ULK1, IKBKG, SEC24D, IFNA7, IRF3, UGDH, TAX1BP3, FREM2, BUB1, HOXB5, LSM1, ZBTB24, FANCD2, BAG1, ESPN, IL7R, COL9A1, NUPR1, AKAP8L, DCTN5, OPA1, PML, IL18R1, PLEK, BAG4, KDR, LEMD3, PIGT, HSPB1, MAP2K3, TMEM127, PIGY, PDPK1, TCF4, CALR, ACTB, SYK, DNAL1, ZYX, PSMD13, GLP1R, RSPO2, L3MBTL3, ABCB4, COLQ, HLA-DPB1, ABCC6, EXO1, CLEC7A, PTN, PSMB2, STK11, DEAF1, CA2, CCT3, DNAJA1, DNM3, FOXC2, ANXA1, VPS35, SLC25A20, CD38, SHH, PGM5, PEX10, ATP2A1, PGAM1, TMEM39B, ALS2, FAM53B, MYC, P2RX1, SMAD3, EXOSC2, SLC15A1, IRF5, KCNH2, USP8, RHBDL2, CLPB, MYO1B, PDE2A, SERPINF1, NEDD4, MORC2, SLC25A4, VANGL2, DONSON, SPOP, CDC73, MRPS14, AFF4, GABRD, CDK5, SRC, NUP155, TAF11, PCDH17, HLA-DQB1, LMAN2L, PIGK, BRSK1, ADARB1, PLCH2, MAPK1, TESK1, MYO1C, SPAG1, INSIG2, COL6A1, TPM1, MMP9, CACNG6, CD14, ACTL6B, PDYN, GRIK5, STXBP1, OR7G3, PLA2G7, CD80, PCGF1, RMI1, RPS26, GABRG3, ZCCHC8, POLA1, MX2, KCNJ14, TERF2, TMF1, WDR45, ODAD4, NOTCH2, GSK3A, TFR2, TNFRSF19, DNAJB9, PRKAA1, PSMB3, ADI1, OR10C1, FHL1, NEK1, RREB1, APOC2, RDX, RFC5, SH3KBP1, RASA1, EIF4E2, CD274, PRIM1, ISYNA1, CDK5R1, EIF4H, DLST, ACTR10, ATP1A1, PLAG1, PDGFB, MATR3, PPARG, PMM2, GMFB, PRDM5, FOXC1, ATF4, MYOG, HTR2A, DEPDC5, SLC4A8, ITGB4, TNPO1, GNPAT, CEL, NUBPL, HOXA9, ATP6V1A, PDE4D, NKD1, CFHR1, TRIM63

Column: 12920_2022_1306_MOESM3_ESM.xlsx-GO_gene_sets_used_in_the_GSEA-Unnamed_143
Caption: Additional file 3. GO and KEGG gene sets used in the GSEA
Genes (937): RBM8A, PRKCH, GRN, SRY, NIN, ERCC4, GRTP1, SYK, NR1H4, SLCO2A1, ITPR1, INSR, PTPRC, GRHPR, ARHGDIB, GPR173, PSAP, SCEL, AP1B1, TUBA8, VIP, AGRN, PPP3CA, CALR, DHDDS, CYP26B1, LLGL1, BICD1, PSTPIP2, CLDN16, LPGAT1, COL11A2, SPIB, TLR4, ZMYND11, TRPM4, SNAP25, PSMB3, OGG1, BLK, TSC1, FLRT2, CCL2, THBS1, MRPL42, NOS3, FBXL8, SIAH2, HSD17B4, CYP17A1, TLR9, LBP, LAMB2, THOC3, ABCB11, NCK2, MESP2, PQBP1, ISLR2, MCTS1, DCP1A, RECK, MYO1D, NGFR, AHI1, RARB, OR4C45, PGAP1, TRIM67, TTK, HCLS1, CNKSR2, TPM2, SCN1B, TFDP1, SPPL2A, GATAD2B, STAR, ACAT1, TMEM127, COQ5, MYD88, VEGFA, ALAS2, CD3D, SEMA3E, VPS11, ANP32A, SEC23B, ANK1, XPO1, PSMB4, IDH1, IMMP2L, CDK5RAP1, ABCC6, SETMAR, CHSY1, PEX14, RTN4IP1, SCARB2, SERPINB10, HMGB1, CHAF1B, SLC35B2, UBE3B, RAP1A, ATP6V0B, IL21, CUBN, AURKA, HMGA2, RAB6A, TNC, HACE1, IFT57, PYGO2, ULK1, PSMD4, STOML2, CLIC5, SYTL1, CDC73, PAG1, LMOD3, CNOT3, ANXA6, DNAJC15, FOXRED1, ASH1L, RAB37, DTNBP1, EEF1A2, SLC9A7, DNMT3L, RERE, SNRPN, YWHAE, SCAMP1, RAB1A, PTCD2, SERPINE1, SORL1, FHOD1, PPP2R3C, SI, KCNJ15, SOAT1, GSN, ZBTB7B, GPR101, BTBD10, PRKAR2B, RPL17, IQGAP1, ATF1, LSM3, VAPA, IL1RAPL1, MUS81, OR2B6, ANTXR1, FXYD1, SYNE1, PROC, TPM1, FADS1, MACF1, IREB2, MEI1, SETD4, UBQLN4, BIN1, AP3B1, BUB1B, KIAA0753, NPHP4, DLL1, PSMD13, GTF2IRD1, UBE3A, SCNN1B, KLHL7, ACAD10, PILRB, SLC4A7, SLC35A2, SLC11A1, KLF11, PEX13, GDF5, RPL11, LYN, SDC3, CSDE1, SERPINE2, EXOSC9, PLXNA1, BRCA2, CANT1, ACTN2, PTPN11, MIF, KLRC4, ZNF41, TEKT2, RPS28, HSPD1, ACOT11, TGFB1, VDR, IFT80, OR11L1, STX7, ERGIC3, LTA, BRWD3, SH3KBP1, PELO, MAG, LDHA, HMOX1, ATP6V0A2, GLA, KCNK3, GRIN1, RAF1, NAV3, OXTR, ACADS, RPL26, SYNJ1, SMAD2, PDK4, CAMK2B, LCK, PEX10, ADRA2B, LYST, CCL3, AP3B2, OCRL, ABHD5, VAMP4, PLSCR1, NBL1, TSPY2, RB1, SMARCA4, NEK2, ADARB1, RGS10, ALG12, PTPRN2, BCORL1, S100A1, MRPS34, SOD1, APEX1, PDE6B, GUCY2D, HTR2A, SPHK1, MID1, PRKAA1, HKDC1, USP47, LXN, GNAS, GFRA1, ERGIC2, PLXNB1, SERINC4, PIGY, DAG1, LRP6, SFTPB, YAP1, TNIP3, KLF7, KCNJ13, OMD, PLN, SYVN1, NNT, CFHR2, SLC25A19, POU4F1, TNFSF18, NTRK1, ARX, TIFAB, NAP1L2, TBX3, PSMC6, NR4A2, MEF2A, TIFA, CPEB4, RGS2, IL12A, ATP1A4, PHKG2, SMCHD1, RACGAP1, UBE2T, COLEC11, SASS6, HDAC1, PEX19, GNG12, SRP54, FEM1A, TCF4, SHMT1, CD38, KCND3, NFE2, SLC22A1, PPP5C, PCDH17, CCBE1, ATXN1, GCM1, MMAA, CDKN2B, PTN, NHS, SLC15A2, ARID1A, PCNA, ITPA, COMT, AURKB, DHRS3, LTBP3, SLC4A1, TAL1, WDFY3, PHB1, ABLIM1, MAP2K7, NMI, CCL21, EXOC1, SHANK3, CAV1, ACTG1, GNAO1, CA4, NR2C1, SLC8A3, CXCR4, IL10, NRAS, STS, BCL11A, GNAI2, GBA1, IGF1, CDC42, PPARA, GCNT2, DDA1, RPS6KB1, VDAC1, SLC4A8, CD36, NCK1, ORMDL3, RIOK3, ITGB1, ITGA2B, MVD, CRNKL1, CD19, FOXP3, OR4D1, TBX21, ALX3, PHC1, NPC1L1, GPSM2, CACHD1, PSMB8, POMGNT1, MFSD8, SPATA2, MNAT1, SP2, BMPR2, HPGD, ATP6V0A1, PIK3R2, TEK, PLAA, BST1, MAP2K1, TRIM21, MAP2K5, PSMD5, NAGA, B3GALT6, SLC25A4, MAGED1, GABRA5, HSPB1, MAP6D1, RPS27, AP4S1, GAL, RPS17, SV2A, GABRP, ERCC2, STAG2, PTPRR, NKX3-1, ELN, POMC, FHL1, GLB1, STX10, SYT3, VPS36, CCL25, NPM1, GML, IRF7, BCR, RUVBL1, RAI1, EIF2S3, NDUFB11, PAM, COL4A2, HCRT, TMEM108, CUL7, BTG2, KLRC2, NANOS2, PDHA1, TRAF2, CBFB, PICALM, LGALS9, PSMF1, IRF4, ATR, YWHAG, SOD2, NAGK, TP53RK, CXCL1, SLC16A3, CASP2, NLGN4X, IL6ST, NTSR1, LRP5, SHH, PIK3CG, TALDO1, HSP90AB1, RDH11, HTR6, DLST, SLC25A11, KIF11, PEX7, CBFA2T3, REL, AQP3, KRT1, SLC25A24, FANCM, ATP8A2, MYLK, MITF, RPS7, HES5, TASP1, MOCS1, VAV2, NSUN2, RNF6, ANKRD11, YTHDC2, CUL4A, GPRC5B, FBXO43, CWF19L1, ARHGAP22, ARHGAP5, ZDHHC6, EPC2, C1QBP, C3orf38, ISG15, HAGH, MYOG, RAPGEF1, PPIL1, GAB2, PIK3R1, RREB1, HLA-F, PRPF8, RAB18, IL7R, TRPC1, GOLGA4, PSME1, SULT1A4, TREM2, PSMD3, FAM20C, COX4I1, TTC1, CFLAR, MED25, ZFAND1, TNFRSF13C, MMP28, PUS7, PRKCSH, NDN, WDR70, BANF1, OR2A2, NDUFA13, GTF2E2, NR1D1, TBXA2R, GCA, RNF113A, SDHA, JUND, DMD, GRIK2, TBC1D24, FLAD1, HOXB6, TBC1D23, RAB24, IFNA14, TAF12, MEF2D, FANCC, LSR, HHEX, APOL2, HBB, STXBP1, PSTPIP1, PIGC, ARL3, RARRES2, B3GALNT2, PNPLA2, GAN, WNK1, POLR2K, EPS8L3, PTPN22, RAPGEF6, MRPS18A, FANCB, RPL24, CUL3, NDUFV2, PBK, TRAPPC4, NEUROD2, CREBBP, TRPC4, CD4, IL7, TKTL1, RFX4, PRNP, PBX1, ERCC6, C3AR1, ATAD3A, FGD4, AMMECR1, ITIH5, HPR, ACVR2A, EHMT1, LGALS12, ALDH8A1, JAM3, SMARCB1, IPO13, ZSWIM6, PRKCZ, TYROBP, NPR2, TGIF1, EP300, TBL1XR1, ATP1B2, JAK1, THOC1, RALB, AIRE, ATP2A2, FLCN, DLD, ALOX15, DISC1, ZW10, TAF9, UTRN, EIF2AK4, TRIP13, EXOSC4, GCDH, MUC2, BNIP3, SATB2, ROCK2, HSBP1, RPL36, JUN, SLC6A9, MDM2, LAMA5, ACVR1, TSSK6, PDE4D, SLC45A3, BPI, TMEM88, RET, HTR2C, UNC13A, DUSP23, GPC1, SULF2, B3GALNT1, SPOP, KCNJ10, MAP2K3, PRR7, MAP3K5, PLA2G2A, PRKRA, USP9X, PYCARD, GCH1, RIPK1, RBM10, ATP7A, SBDS, NDUFA12, SDC1, CCT6A, PDE6A, DNAH8, DNAJB2, NDUFS4, TSG101, LAMA3, CIC, ACTB, WAS, PRPF3, CACNA2D3, DYM, KLF1, FGFRL1, ANAPC11, PDGFRB, ANK3, DPAGT1, HCFC1, CROT, XRCC4, MAPK1, ICAM1, NDUFS8, ZDHHC1, TGFB1I1, NFIX, APP, NLE1, IL16, RPS10, TRMT1, RBM4, PCK2, GSK3B, PDGFD, XYLT1, HCCS, SND1, OBSL1, HLA-C, DDX59, KISS1, BBS2, WNT5B, DMPK, AKNA, SPRY4, CD74, NKD1, ABCB1, TMEM67, SEMA6A, GAS1, MAN2B1, LIMS2, OR2L3, AASS, ZC3H11A, NAT10, P4HB, FKBP14, SYT12, GRB2, GM2A, INS, WNT10B, ANXA1, CNNM2, TCIRG1, WAC, PTPN1, PRG4, USP36, SLC6A8, LMNA, PORCN, IL15, CTCF, COG5, LAS1L, EXTL3, CAV3, HAT1, RIN3, ALG14, PHACTR2, HK2, QRSL1, DDX3X, PRKCD, GALT, HSPA1A, ACP5, MYB, CD177, SUMO2, PDPK1, CD40LG, XBP1, ZC3H12A, PTPRN, RPS25, GLI3, PEX1, TFAP2A, AKAP4, REST, GSK3A, PPFIA1, GSTO1, RYR1, UBAP2, PINK1, CDKL5, IFT140, IL27RA, PREPL, RABGGTB, MYH11, SLC6A4, SLC25A12, NCOR1, HDGF, NEUROG1, TGFB3, PEPD, MYO5B, PRMT2, KLF3, SLC30A10, TFF3, OSGEP, PPP1R12A, PDGFA, RPS29, TERF2IP, PKHD1, SLC1A3, CNTNAP1, PDGFB, PSEN1, PGM3, NPTN, CEP290, MEFV, MAGOH, SLC25A1, HOXD12, DZIP3, CXCL10, GPS2, OR10G7, TOR1A, RAB11A, SIN3A, TSR1, NDST1, IFNA8, RYR2, TLR3, CCDC47, BUB1, STAT3, TIMELESS, MTX3, SLC26A2, USP14, NR3C2, USP27X, FANCL, TMTC3, AGTRAP, MYH6, NFKB1, SMPD1, IKBKG, LPXN, HLA-B, MRPS11, IDE, TRIAP1, CCNT1, MDH1, L1CAM, BCAS3, PGM2L1, TFRC, VILL, PGAM2, DKC1, LETM1, HESX1, C3, CD80, SDCBP, CITED2, PIGV, GALNT14, TAC3, SKIL, TIAM1, RNF43, KIT, C9orf72, BTK, USP34, HK1, ARRB2, WDR73, CASP8, USH2A, TFR2, DLG3, NOG, DNAJC19, MYC, MYOD1, TSPAN7, SMARCC2, SP3, UCP2, CDK5R1, KCNJ2, PLK4, PPP1R16B, SLC16A2, BOK, RAD51, CDC6, ECE2, PDGFRA, PRKACA, MED12, GIT1, POLG, GABRD, ITGAM, KLC2, BMP5, PTPRJ, NFE2L2, LCAT, MRPL14, RHOA, GPR21, IL4, FIS1, HSP90AA1, BCL6, SOX10, SLC35D3, CCNC, KIF7, CTH, NUBPL, RPN1, PPP1R9B, TRIM32, SLC5A5, SYTL4, GREM1, DYRK1A, RRM2B, PTEN, FMOD, CUL1, NSD1, REXO4, NPHP1, XRCC2, CD9, PPT2, TMEM38B, LRBA, IL32

Column: 12920_2022_1306_MOESM3_ESM.xlsx-GO_gene_sets_used_in_the_GSEA-Unnamed_144
Caption: Additional file 3. GO and KEGG gene sets used in the GSEA
Genes (938): MMP9, MAPT, TERF1, XPR1, GRIK2, PRKRA, LPGAT1, FZD7, CCL19, ATG5, SPAST, KCNAB2, ERCC4, CD80, PPM1A, PICALM, ZAP70, MVD, YWHAB, TTC8, WNK1, SMARCD3, ATF1, HLA-G, MYO1D, PRKCZ, DAZ3, DMPK, SYP, CHSY1, SP100, OR5K4, ELN, CRLF1, ASPH, TPCN1, HOXA2, RAB9A, OVOL2, VANGL2, SNCA, RING1, KCNK13, SLC25A15, HSPE1, LIME1, TFAM, SLC22A5, NRP1, KATNB1, TMF1, HDAC1, CDCA8, SHMT2, ALOX12, MAD2L1, PRTN3, NFKBIA, SMYD3, SKIC8, UPB1, USP28, OR2T1, KLRC1, BCL2, MRPL13, HOXB1, PKN1, CBX2, ITPKB, RRAGD, SBF1, AATF, ZBTB20, WWC3, BRSK1, SPIB, SDCCAG8, SMARCD1, OFD1, DVL1, TRIM21, RAI1, PABPN1, PPOX, DST, C9orf72, ATR, PRKCE, ARID1B, BMP2, GSN, KCND3, APP, KIT, SPARC, LCK, RGS4, GTF2H5, PORCN, FGF3, OBSL1, C6, SYT3, LATS1, IFT80, PRKACA, SAC3D1, TWIST2, CEP57, PYGL, RPL35A, SLC2A3, ICAM1, METTL3, GNPTAB, TOP1, CLDN6, IFNG, RNF8, EIF2AK3, BMAL1, RLBP1, MCTS1, TRAK1, BOK, MYLK2, CDC50A, CHST2, VAV1, NANOS1, NFYA, TRIM37, RPS26, SCN9A, GLRA1, SH2D1A, SOD1, IL18, TAX1BP3, VPS36, PPIA, NMT2, UBE2T, ATXN3, OXCT1, OR8A1, CALR, TNFSF12, KRT6A, GAD1, OR1D2, PHB1, FCGR3A, HSP90AA1, TWIST1, CHN1, PIGA, CTBP1, PARP8, LYN, IFITM5, PHF19, GPR68, EBAG9, PLCE1, CLASP1, UGDH, EML4, NUS1, RAB11FIP3, ADPGK, VEGFB, FANCG, FANCF, PSME1, PSMB9, SNX4, SLC26A2, LBR, ATM, ICAM2, PAK3, CD6, SHROOM4, SFI1, HSPA8, TMEM107, IDH2, FOSL1, STT3B, GAL, ATAD2, EDA, ANKRD16, GPAA1, DTNBP1, TNF, BRCA1, DPAGT1, TLR9, ARHGAP17, NSD1, MAP2K4, MYH7, PDGFRB, MIB1, PDPK1, BDKRB2, CLDN17, DDX19A, FOXC1, SLC12A2, BIRC6, IFT172, PSAT1, DNAJB11, LPL, SPTBN5, MKKS, JAK1, GALNT11, BBS2, RIMS2, EOMES, RUNX1, CHD7, SMAD3, PSTPIP1, LAMB3, POLR3A, NFKB1, KISS1R, SLC35A2, MECP2, IRF2BP1, ERCC2, PRNP, GOPC, CAPN3, ANKRD17, PEX7, MAFB, ASH1L, APC, PSMC6, PLRG1, SDHB, DCTN1, FGFR3, TAS2R16, HP1BP3, NUMA1, ANXA2, B3GAT3, GPKOW, MTRR, UBE3B, PTGS2, PTPN3, RPL18, NBEAL2, PRKACB, XRCC5, MLH1, BNIP3L, TRIB2, IFIH1, KCNIP2, PIAS1, TRAPPC4, CNOT8, CNTN6, NR4A2, APLN, ZNF141, SCN3A, KLRD1, CDC14A, AKT1, CIC, TBX20, PLA2G4A, ARL3, BRCA2, MAP1B, FAS, DDX18, GRN, LDLR, UBE2L6, FXYD1, NUP88, PSEN1, BST1, ELOVL4, FLNA, NEFL, PRKCG, MYL1, GATA4, DGCR2, SUOX, GTF2E2, ERCC6, ZC3H15, ARHGDIG, DAG1, NDUFS7, MAGEA3, SIM1, PEX10, ZBTB7A, KLF4, FKRP, CD79A, NDUFS2, TRAF3, NCK2, CCL3, TNFRSF1A, CACNG8, CD209, DNAJC6, NF2, CD86, RBL1, GNRH1, BRWD1, ACACA, MTX2, IAPP, SPIRE1, MAP2K6, SPCS3, RNF128, IMPDH1, SMARCA4, SAMSN1, HMGB3, ZMPSTE24, SPI1, UBE3A, APOC1, HAVCR2, EIF2B5, SDHA, HSPA1B, ARHGDIA, UROS, CDK4, SORL1, LAT, APEH, CTSF, NSUN2, NTRK2, EVC2, TBL1XR1, LAMA2, ARF6, RASAL1, PIGO, PIGN, HMGA2, TMED7, GPX1, PSMD1, TGFB1, POLR2L, GJB3, NHERF1, MFHAS1, PRPH, RPS24, BUB3, TRMT1, GNB1, HSF2, PLXND1, CLCN4, SERPINI1, RET, AURKB, NR1D1, CAPN2, GNMT, DNAJC7, NME1, B4GALT1, TMT1A, LMNA, CASP8, NDUFA13, RAC1, PLP1, GIT1, ADAM17, GPM6A, PSMD4, CDK5R2, SUPT6H, ERCC8, OR2L8, ITGAV, ALG13, G6PC2, SMARCC2, FIP1L1, USF1, SLC3A1, PSMB4, ARID4A, CD40, SLC25A23, SERP1, CPAP, ONECUT2, MVK, GRIN1, MAPK1, OAS1, IL6ST, SLC25A5, PRKCA, FLI1, MAPK8IP3, CAV3, VPS28, ZIC2, TERT, GSR, PIGY, STYXL1, LAMB2, BIRC2, IRS2, RPS19, IGF1, DYRK3, ROM1, PAFAH1B1, MRPS26, GLB1, LRP12, SH3KBP1, KCNQ1, POLE3, RHOC, SDCBP, NKX3-1, MBTPS2, TATDN1, HLA-B, MYO1E, ENPP1, ZFP36, SCARB2, SFPQ, MYO7A, COLQ, CHRNA10, NONO, RAB23, RPL5, ZC3H12A, HMGCL, ODAD4, PLSCR1, ARL8B, CACNA1A, MEIS1, MAPK3, UCN, BRAF, PIWIL1, NUP214, GBF1, RPN2, NRAS, RANGAP1, INS, WNT1, BUB1, TPM3, TNRC6A, HSF1, SLC9A1, HIRA, KRAS, YWHAH, ATRX, IL2RB, ATP2A2, BUB1B, TRIM24, TIFA, COLEC11, SLC35D1, TCHP, ARRDC3, FHL1, GMPS, LCP1, IDH1, DISC1, PPIB, KIF1B, ABL1, NOG, WIPF1, PPP1R9B, PRKX, ATF4, CCNF, SLC25A20, WDFY3, STAG1, COG8, KCNJ16, SP3, PIGZ, PIGL, PKP2, GEMIN4, ARID1A, TARDBP, ADK, DDX27, ABHD12, TGFBR1, EXOC4, RYR2, MXRA5, RSPRY1, ITPR2, RRM2B, SUV39H2, NR3C1, IL17RC, PRKAR1A, GNAS, DPM2, STARD7, MCM3AP, NGLY1, NEK3, NR1H2, SRPK2, GALC, PTPN2, FGF19, CUL7, PEX12, CPT2, SMCHD1, COG5, ZSWIM6, KCNMA1, IL16, ATP6V1D, DEGS1, PDGFRA, TFRC, GABRD, GRIN2A, HIP1R, HPGD, UBE2A, EHMT1, APOA1, SERPINB9, SMPD1, TNFRSF13B, TNC, PSMB5, GP9, USP4, CDK5R1, DGKE, SSB, MYBL2, SLC10A7, HOXB7, RAD21, NCBP1, FAT4, GSK3B, CTNNB1, ANXA7, INPPL1, OR2T33, SLC45A3, SYTL5, HADHA, MAP2K5, AQP7, GNAO1, VDR, CD96, MRPS9, BRD7, GFRA2, CAV1, MMP1, KPTN, CXCL3, LEF1, HES2, IRF5, LRRC32, CXCR4, SGTA, DARS2, SNRPN, PPAT, RELN, TREML1, STK10, RPL23, PDZK1, RPS18, ASL, RABEP2, PSMD12, BAX, NR2C2, EDN1, TBK1, THOC2, KCNK5, YES1, CACNG1, NLRP3, RERE, CANT1, PTK2, AP4S1, UMOD, TP53, SMARCB1, HSD17B12, PITX2, FOS, HLA-DMA, ANTXR1, MFN2, MVP, FEM1A, PARP14, HNF4A, GLG1, BTK, MTAP, RPL23A, KLHL15, RPS7, MMP8, ITGA10, POM121, IFNA10, BCL10, SLC25A42, KIF5A, RBM8A, BMP7, ENOSF1, EDNRB, SMAD7, PQBP1, PPARG, ZNF502, CCDC22, IL7R, SGPL1, TDRD3, PRKCI, LRP5, POP1, PDGFC, SQSTM1, TK2, PSMD5, DYNC1LI1, FAM53B, LTF, MBNL1, ZDHHC22, SELE, PPP1R10, VPS35, UNC93B1, ATP6V1A, UBA52, GNL3L, B3GALT2, ACHE, NCOR2, RPL22, HDAC2, DOCK6, NCOR1, MAN2B1, FDFT1, BLM, OTX1, JUNB, IARS2, TGFB3, ANXA4, RELB, CLDN16, RAE1, TPI1, RNF113A, TGIF1, CRKL, EDEM1, NOS3, PPEF1, D2HGDH, EPAS1, PEX11B, MADD, PSME2, PLA2G7, BAZ1B, SPHK1, RIT1, ABCB4, RPS27, GSTM2, RAB13, WNT16, SCN4B, NUP43, YY1, SP1, PGAP1, DPM3, SLC22A6, P4HB, SLC1A4, TMEM39A, TFDP2, SH3GLB1, SDHC, COX10, LITAF, POMP, PKP4, ATP1A1, RYK, NTF3, CTCF, GDNF, CDC42, ZDHHC8, MYO18A, ACP5, BCORL1, TCIRG1, SLC25A4, RDH11, FADS3, GRB2, PREPL, SNX16, DBNL, SURF1, WDR1, AURKA, PAX4, REXO1, COQ9, UBE2L3, SPTBN2, IKBKG, PHGDH, NUAK1, ST3GAL3, MYO5A, IFI27, TMCO1, EEF1A2, LIMK1, ITGB3, PTTG1IP, PMAIP1, PDGFB, CDC16, CHRNA7, PIAS4, HCCS, MID1, RPA1, TRIM8, NEK1, GCDH, ALOX15B, B2M, SEMA6D, REEP4, TNFAIP3, IL4R, SHKBP1, CCDC57, NR0B1, TRNT1, PLAGL1, TRIP11, IFNA16, CEACAM1, CAST, MRPS10, BDNF, CLOCK, GPAM, TRPM2, SHANK3, AMY1B, SULT6B1, PLXNA2, FGFRL1, NRG1, PSMD6, RTN4, HGF, NOTCH2, CAMK1, FMNL1, WARS2, PPARA, SRF, KL, RPS27A, CXCL6, TREM2, HUWE1, PTPRZ1, CHEK2, NR2E1, POLR3B, RYR3, CD3G, RTTN, PSMD7, OR1J4, PNPLA4, NHS, HRAS, SECTM1, TAF10, CTSC, PTPRC, KMO, DNAJC19, P2RX7, TNNT1, WNT10B, NUP107, PIGT, RRAS, MATR3, SEMA4A, BCL2L12, SLC6A1, MTIF2, MXI1, ENPP7, PIR, VIL1, TGFBR2, HTR2A, USP40, HCRT, GNS, CNNM2, SLC16A2, CCND2, HTR2C, PTPN22, PENK, SAR1A, SEMA7A, GALNS, THUMPD1, MAD2L2, KIF3C, TRAPPC6B, CUL3, PIK3CB, PTPRJ, SLC25A24, CDKL3, HCFC1, NOTCH1, SLC4A8, PTPRO, FH, MAPK11, ATP6V1E1, RFWD3, TRERF1, LYST, RAB3A, SLC26A6, RHOG, LEP, LTBP3, LMAN1, WDR35, HOXD13, TBX18, KCNE1, WAS, DNM1L, SRCAP, RGL2, ATP9B, DLL1, RIPK2, SPG21, MUC4, GLI3, TAF13, WASL, BTC, PIK3CA, GATAD2B, NOTCH4, IRF6, DYNLL1, IREB2, GTSE1, GOSR2, HBA1, TLR4
